Source: Rummagene, which extracts columns of genes from supplementary tables. Genes are given as human symbols even where the study used another organism, and not in the table's order.

Genes (6): KLK5, KLK10, KLK7, KLK8, KLK4, KLK6
Column: mmc1.docx-3-PDB_description

Paper: PMC11539086
